Source: Rummagene, which extracts columns of genes from supplementary tables. Genes are given as human symbols even where the study used another organism, and not in the table's order.

Genes (12): PTGS2 PTBP1 AKT3 MET NFYA VEGFA MYCN SOX2 CHD7 MAPK11 FOXO1 MYC
Column: cancers-16-02125.nxml-Table_4-Unnamed_1

Paper: PMC11171405
